Source: Rummagene, which extracts columns of genes from supplementary tables. Genes are given as human symbols even where the study used another organism, and not in the table's order.

Genes (115): ACADVL, ACTA1, ACTB, ACTG1, ACTN4, ACTR2, ALB, ALDH1A1, ALDOA, ANXA2, ARF1, ARF3, ARL1, ATP5F1A, ATP5F1B, ATP5MG, ATP5PO, CANX, DNAH2, EEF1A1, ENO1, ETFA, ETHE1, EXD2, FCGBP, G6PD, GAPDH, GMDS, GOT2, GSTK1, GSTP1, H4C16, HADHB, HPRT1, HSD17B10, HSD17B12, HSP90AB1, HSPA5, HSPA8, HSPA9, HSPD1, IVD, KRT1, KRT10, KRT14, KRT2, KRT6C, KRT9, LDHA, LGALS4, MAT2A, MDH2, MIF, MUCL3, NFKB2, NIPSNAP1, NME1, NME1-NME2, OCIAD2, P4HB, PDIA3, PDIA6, PGK1, PHGDH, PKM, PPA2, PPIA, PRDX1, PRSS1, PRSS2, PRSS3, PSMA1, PSMA2, PSMA3, PSMA4, PSMA5, PSMA6, PSMA7, PSMB1, PSMB2, PSMB3, PSMB4, PYGB, RAB1A, RAN, RASEF, RPN2, RPS27A, RTN4, SERPINB1, SFXN1, SLC1A5, SLC25A1, SLC25A3, SLC25A5, SLC25A6, SNRPB, SNRPD1, SNRPD3, SNRPG, TFRC, TIMM50, TKT, TMCO1, TPI1, TRIM23, TSN, TTN, TUBA1B, TUBB, TUBB4B, TUFM, TXN, UQCRC2, VAT1
Column: pone.0096785.s003.xls-95_confidence-Unnamed_2
Caption: A total of 124 unique proteins were identified at >95% confidence (Fig. 2B and **Table S1**)  Raw data list of the Hsc70 interactome. (A–C) This table includes all identified proteins with >47% confidence. These data constitute the unprocessed protein data output file of ProteinPilot. (D) This table contains the identified proteins of the Hsc70 interactome with a ProteinPilot unused score above 1.3, which is equivalent to a protein confidence level greater than 95%, and corresponds to Fig. 2B. Blue filled cells indicate the detected conditions.(XLS)  Click here for additional data file

Paper: PMC4011886
